Source: Rummagene, which extracts columns of genes from supplementary tables. Genes are given as human symbols even where the study used another organism, and not in the table's order.

Genes (179): GUCY1B1 PLEKHG4 ARHGEF40 MSI1 AKR1E2 GFRAL AKR1D1 AKR1B10 REM1 PRKCI GPC5 CD37 NGEF CNN3 AKR1B1 KIF13A CD82 AGA SHMT1 FLNC TAGLN2 FLNA AWAT2 PRTN3 SIGLEC11 NAA20 SBSPON MFSD6L LRBA ARHGEF16 PRSS54 RASA2 KIRREL1 MAGI2 AWAT1 TRPM6 CEP89 PRSS55 CD180 FMNL1 AGAP1 HEPHL1 KLK7 IL16 FLNB YEATS2 TMPRSS6 LOXL3 CA14 OTUD5 DCC KIRREL3 PAX5 ADCY4 OPCML PTPRF PRKAG1 LTF PPP2R2A PRKAG3 NLGN3 ADCY7 BACH2 SIGLEC5 DYNC1H1 PLEKHG4B ALCAM KLK14 HMGCR CACNA2D3 SHMT2 MUC2 NLGN1 LINGO3 EIF3C SLX1B FMNL2 CYP24A1 CYP27A1 LINGO2 KIF13B PDE4B PDE4A CTRB1 AEBP2 CP AGAP9 ZBTB17 MOGAT3 CTRB2 SLC17A8 RRAD MFSD6 PTPRS CTSG NLGN4Y OGN ZBTB39 CTRL ARHGEF15 AGAP5 PRDX2 PRSS57 LINGO1 TRPM1 TRPM3 TRAPPC11 TAGLN3 MAGI1 SLC17A6 ACE SMG5 GZMB AGAP4 NEO1 PDE4D CACNA2D4 HIC2 TRPM7 DGAT2L6 SERPINA12 CYP27B1 ELANE CMA1 FMNL3 AGAP2 GTF2B NUMBL ADCY2 RPS16 PRDX1 LGR6 SCRIB PRKAG2 TF PPP2R2B BTBD8 AKR1A1 MOGAT2 PRODH2 DGAT2 SLC17A7 AGAP6 MERTK CFD CHTOP MAGI3 HEPH NUMB KIRREL2 NBEA PPP2R2C NTM CELA1 AGAP3 GLUL RASA3 MELTF MSI2 NLGN4X LRRC1 PTPRD EIF3CL TBC1D16 ZNF512B GPC3 HPGD PPP2R2D TAGLN GZMH MOGAT1 KIAA1755 SLX1A LINGO4 DMRTB1 PRKCZ CREBRF SIGLEC10 PDE4C
Column: pgen.1005616.s021.xls-DIOPT-DIST-Human_Symbol
Caption: good confidence ortholog (score ≥ 3) associated with height, pubertal anthropometrics or growth defects (**S10 Table**)  Human orthologs of putative and validated Drosophila growth regulators and their association to human complex traits.(XLS)  Click here for additional data file

Paper: PMC4709145
